Source: Rummagene, which extracts columns of genes from supplementary tables. Genes are given as human symbols even where the study used another organism, and not in the table's order.

Genes (6): PRB3, TP53, MLH1, PTEN, SPAG9, FOXO1
Column: BMRI2022-4070368.nxml--Immunohistochemical_markers

Paper: PMC9532104
